Paper: PMC11789615
Source: Rummagene, which extracts columns of genes from supplementary tables. Genes are given as human symbols even where the study used another organism, and not in the table's order.

Column: corhe-37-149.nxml-Table_1-Gene_context
Genes (8): BANK1, BLK, IFIH1, IRAK1, RNASEH2C, TLR7, TNFAIP3, TNIP1

Column: corhe-37-149.nxml-Table_2-Gene_symbol
Genes (47): ACP5, ADA2, ADAR, BANK1, BLK, C1QA, C1QB, C1QC, C1R, C1S, C2, C4A, C4B, CYBB, DNASE1, DNASE1L3, FASLG, ISG15, KRAS, LYN, MAN2B1, NEIL3, PEPD, PRKCD, PSMA3, PSMB10, PSMB4, PSMB8, PSMB9, PTPN11, PTPN2, RAG2, RELA, RIGI, RNASEH2A, RNASEH2B, RNASEH2C, SAMHD1, SAT1, SHOC2, SLC7A7, SOCS1, TLR7, TNFAIP3, TNIP1, TREX1, UNC93B1
